Paper: PMC9795776
Gene lists read by software from the paper's tables and supplementary files (Rummagene). Names were converted to human gene symbols, whatever the organism studied; row order is not kept.

Column: 13148_2022_1416_MOESM6_ESM.xlsx-Folha1-Supplementary_Table_3_Differentially_methylated_regions_DMRs_in_cfDNA_of_MTLE_patients_in_comparison_to_controls
Caption: hypomethylated and 129 hypermethylated in MTLE relative to controls (Fig. 2A and Additional file **6**)  Additional file 6. Differentially methylated regions (DMRs) in cfDNA of MTLE patients in comparison with controls
Genes (1086): AAGAB AARSD1 AASDHPPT ABCA7 ABCC8 ABCD2 ABCE1 ABR ABRACL ACAD11 ACADSB ACBD4 ACIN1 ACOT12 ACOT8 ACTC1 ACYP2 ADAD1 ADAMTS13 ADAMTS3 ADAMTS6 ADAMTSL1 ADGRL3 ADK ADM AFF1 AFG2A AGPAT1 AGPAT4 AGRN AIDA AIMP1 AIRE AJAP1 ALCAM ALDH3A1 ALG14 ALKBH8 ALMS1 ALOX12 ALOXE3 AMPD3 AMY2B ANAPC10 ANK2 ANK3 ANKRA2 ANKRD13C ANKRD42 ANKRD62 ANO6 AOAH AP2B1 AP3B1 AP4B1 AP4M1 APBB1IP APOB APOL3 ARB2A ARHGAP11A ARHGAP11B ARHGAP15 ARHGAP18 ARHGAP25 ARHGAP30 ARHGDIB ARHGEF7 ARID1B ARID2 ARID5B ARL11 ARMH1 ARPC5 ARRDC3 ASB14 ASB3 ASCC3 ASCL2 ASCL4 ASZ1 ATF6 ATF6B ATF7 ATG13 ATG4C ATM ATP10D ATP11A ATP23 ATP2B4 ATP5F1A ATP5MC2 ATP6V1H ATP9B AUH AZI2 B4GALNT4 B4GALT5 BAIAP2 BAK1 BANP BAZ2A BBS9 BCAS3 BCL2 BCL2L1 BCL7C BCO2 BDNF BIRC5 BMI1 BOLL BPNT1 BRCA1 BRD2 BRINP3 BROX BST2 BTAF1 BTBD9 BTD BTN3A2 BTNL2 C11orf21 C11orf65 C16orf54 C17orf100 C19orf33 C1QTNF12 C4orf51 C5orf34 C8orf48 C9orf153 CA1 CA11 CA13 CACNA1H CACNA2D1 CALCOCO1 CAMKMT CAPN10 CARD8 CASC3 CASP8 CBS CBX5 CCDC149 CCDC24 CCDC39 CCDC50 CCDC59 CCDC61 CCDC85C CCDC88A CCDC91 CCM2 CCRL2 CCT3 CD2BP2 CD300A CD36 CD48 CD52 CD6 CD74 CDC25C CDC42BPG CDH13 CDH2 CDH4 CDH9 CDIN1 CDK14 CDKAL1 CDKN2A CENPC CENPE CENPT CEP120 CEP126 CEP128 CERS6 CERT1 CETN3 CFAP20 CFAP410 CFAP52 CFLAR CH25H CHERP CHN1 CHPF CHST11 CHSY1 CIP2A CIRSR CIT CLDN12 CLDN15 CLHC1 CLIC1 CLSTN3 CLUL1 CNPY4 COL16A1 COL3A1 COL8A2 COMMD9 COPB1 COPE COPS2 COPS4 COPS5 COQ10B COX6B1 COX7B2 CPEB3 CPED1 CPOX CPS1 CRACR2A CRYAB CSGALNACT2 CTBP2 CTNNB1 CTNND2 CTXN1 CTXN2 CUL4A CYBC1 CYFIP1 CYP2U1 DACH1 DALRD3 DARS2 DAZAP2 DAZL DCAF4L2 DCAF8 DCBLD2 DCC DCLRE1A DCLRE1B DCTN3 DDAH2 DDB2 DDI1 DDX19B DDX20 DEMA1 DENND1C DGKQ DHRS3 DHX29 DHX32 DHX38 DIAPH3 DIP2C DIPK2A DLGAP1 DLGAP2 DMAC2 DMKN DNAH1 DNAI3 DNAI7 DNAJB5 DOCK1 DOCK2 DOCK9 DOP1B DPPA4 DPYD DPYS DR1 DRC10 DRC9 DUSP22 DYNC2H1 DYRK4 DZIP3 EAF2 ECD ECPAS ECT2L EDC3 EDC4 EDN1 EED EEF1G EFCAB7 EFR3A EGFL8 EHBP1 EHBP1L1 EHMT2 EIF3D ELAVL1 EMC1 EMC3 EMC9 EME1 ENC1 ENTPD3 EPB41L2 EPS8 EPS8L3 ERC1 EREG ERH ETFRF1 ETV4 ETV6 ETV7 EXO1 EXOC2 EXOC4 EXTL2 EYA1 EYS F2RL3 F5 FAF1 FAH FAM161A FAM32A FAM89B FANCM FASN FAT1 FBN1 FBN2 FBXL17 FBXO16 FBXO47 FBXO8 FCHO1 FEN1 FEZ2 FGF10 FHIT FILIP1 FKBP14 FKBP3 FKBP6 FLI1 FLT3LG FN1 FNBP1L FOXD1 FRA10AC1 FRYL FSTL5 FYB1 GABBR1 GABRA1 GABRA2 GABRG2 GABRG3 GAK GALNT9 GAS2 GASK1B GBA1 GCA GCDH GDAP1L1 GDF6 GFM2 GFOD1 GGPS1 GHDC GHSR GIN1 GIPC2 GLIPR1L1 GLIPR1L2 GLS GM2A GMEB1 GMFG GMPR2 GNAS GOLM2 GOLPH3L GORAB GOT1 GPATCH2 GPATCH4 GPC6 GPN3 GPR108 GPR85 GPSM3 GRAMD4 GRB2 GRHL3 GRM2 GRN GSTO1 GTF2E1 GTF2H4 GUCY1A1 GXYLT2 H3C11 HACE1 HACL1 HAS2 HDAC9 HELB HERC2 HGFAC HIRIP3 HLA-DMB HMGB1 HMGXB3 HNRNPA1 HNRNPUL1 HOMER1 HOXA2 HOXA4 HPSE2 HS2ST1 HSPH1 HYCC2 IARS2 ICAM2 ID1 IFI27L2 IFI6 IFIH1 IFT46 IFT57 IGFALS IGSF8 IKZF1 IKZF2 IKZF5 IL10 IL16 IL17REL IL18 IL21R IL34 IL36B IMMP2L INO80E INTS12 INTS13 INTS9 INTU IQCB1 IQGAP2 IRAG2 IRF8 IRGQ IRX2 ITFG1 ITGB2 ITGB3BP ITGBL1 ITPR1 JAKMIP3 JARID2 JKAMP KANSL1 KAT7 KATNB1 KBTBD3 KCNAB2 KCNH7 KCNJ5 KCNJ8 KCNQ2 KCNQ5 KDM2A KDM4B KIAA0586 KIAA0825 KIF16B KIF18A KIF20A KLF14 KLHL14 KLHL26 KLHL30 KLHL6 KLRD1 KMO KMT2C KRAS KRT10 KRTCAP2 L3HYPDH LAIR1 LAMA4 LAMTOR3 LARP7 LARS1 LAT LAX1 LCORL LCP2 LDB1 LDHA LEP LEPROT LGALS1 LGALS12 LGALS2 LGALS8 LHX3 LHX6 LHX8 LILRA4 LIMD1 LIMK1 LIMS1 LIMS2 LIN28B LLPH LMF1 LMO3 LMTK1 LNPEP LOXHD1 LPAR5 LPIN1 LPIN2 LPP LRATD2 LRBA LRMDA LRP1 LRP1B LRRC41 LRRC7 LRRIQ1 LRRN3 LRRTM1 LSM5 LTB4R LTC4S LUZP2 LYSMD1 LYST MAB21L2 MACROH2A1 MAD1L1 MAML2 MAN2B2 MAP1LC3B2 MAP1S MAP2 MAP3K14 MAP3K6 MAP4K2 MARCKS MARF1 MB21D2 MBD3 MBNL1 MCC MCTP2 MDM2 MED10 MED6 MED9 MEDAG MEF2C MEIOC MEIS2 MEOX2 MEST METTL13 METTL15 METTL25 MFNG MGMT MIB2 MICB MIPOL1 MISP MLLT3 MMP13 MOV10L1 MPP2 MPV17 MPZL3 MROH6 MRPL11 MRPL23 MRPS16 MS4A13 MSL2 MSMO1 MTO1 MTPN MTRF1 MTRFR MUC5B MYL6 MYO16 MYO1F MYO3A N4BP2L2 NAALADL2 NACA NCAM2 NCLN NCOA2 NDC80 NDE1 NDUFA2 NDUFAF3 NDUFB3 NDUFS1 NEDD9 NEK10 NEUROD1 NFE2 NFIA NFKB1 NFKBIZ NGDN NHLRC2 NKAPL NLGN2 NMNAT1 NNT NOD1 NOP16 NOP56 NOS1AP NOSIP NPAS3 NPAT NPR2 NRDC NRIP2 NRXN1 NSMCE1 NSUN2 NUBP2 NUDT5 NUDT6 NUDT7 NUP205 NWD1 NXPH2 OBSCN OR2L13 OR6K2 ORC4 ORMDL2 OSM OSTC OTUD6B OXSM P4HA1 PARD3B PARP14 PARP2 PARVG PBX1 PCDH15 PCDH20 PCDHAC2 PCNT PCP4 PDCD6 PDCD6IP PDE1B PDE7B PDGFD PDZD9 PES1 PEX13 PEX2 PFDN1 PHB1 PHF14 PHF20L1 PHF21A PHIP PHLDA3 PHRF1 PIGG PIK3CB PIK3R4 PIKFYVE PIP4P1 PITPNM1 PKD1 PKP4 PLA2G1B PLCH2 PLEKHG6 PLEKHN1 PLOD3 PLXNB2 PM20D1 PML PNISR PNKD PNPO PNPT1 PNRC2 POLB POLK POLQ POLR1A POLR1H POLR2K PON3 POU6F2 PPFIBP1 PPID PPIL3 PPM1J PPP1R10 PPP1R11 PPP1R14B PPP1R9A PPP2R2D PPP2R5B PPP2R5D PPP3CA PRDM1 PRDM16 PRH1 PRKAR1A PRP4K PRPF38A PRPF39 PRPF6 PRR11 PRRG2 PRSS50 PSD4 PSIP1 PSMA3 PSMB8 PSMD1 PSMD3 PSTPIP1 PTCD3 PTCRA PTDSS2 PTGDR2 PTK2B PTN PTPN7 PTPRD PTPRE PTPRJ PTPRN2 PURG PUS10 R3HDM1 RAB3GAP2 RABGGTB RABL3 RAD21 RAF1 RALGPS2 RANBP17 RASA1 RASAL3 RBBP5 RBP5 RCC1 REG3G RELCH RFFL RGL2 RGMA RGS22 RHOH RHOT1 RHOT2 RNF121 RNF149 RNF220 RNF39 RNF5 ROBO2 RPAP3 RPH3A RPH3AL RPL11 RPL34 RPL35A RPL38 RPL7L1 RPL9 RPP30 RPS18 RPS27A RPS6KA2 RSF1 RSPH4A RSRC1 RTL1 RTN4IP1 RUNX1 RUNX2 RWDD2A RXRG S100A8 S100B S1PR1 SALL2 SAMD1 SARNP SCFD1 SCGN SCRN3 SCYL1 SEC24D SELENOF SELPLG SEMA3A SEMA6A SERINC5 SERPINB5 SESN1 SESN3 SETD6 SETDB1 SGO1 SGSM2 SH3RF1 SHC2 SHC4 SHROOM3 SIK2 SIN3A SIPA1L3 SKA2 SLC12A7 SLC12A8 SLC18B1 SLC1A3 SLC1A5 SLC25A10 SLC25A22 SLC25A45 SLC30A7 SLC30A9 SLC33A1 SLC35B1 SLC39A9 SLC44A4 SLC7A4 SLC8A2 SLC8B1 SLC9A3 SLITRK1 SLITRK3 SLITRK5 SLX9 SMARCA2 SMARCA4 SMC5 SMURF1 SMYD3 SNAP23 SND1 SNW1 SNX20 SORBS2 SOX5 SOX6 SP140L SPATA17 SPC25 SPDL1 SPG7 SPNS3 SPRYD4 SPSB3 SPTBN4 SPTSSA SRD5A2 SRGAP3 SRI SRP68 SRPK2 ST18 ST3GAL6 STAM STAT6 STAU2 STING1 STK4 STKLD1 STMN1 STOX2 STX16 STX19 STX8 SUN1 SUOX SUSD2 SYCE1L SYNE1 SYNE2 SYNPO2 SYVN1 TAF6 TAF6L TANGO6 TARS1 TAS1R3 TAX1BP1 TAX1BP3 TBC1D10C TBC1D22A TBC1D2B TBC1D8 TBCD TBCEL TBCK TBL3 TCF3 TCF7L2 TCN2 TDRD1 TDRD3 TDRKH TEF TES TEX19 THAP10 THAP2 THAP6 THBS2 THNSL1 THRA TIA1 TIGD6 TIMM9 TLR10 TM9SF4 TMA16 TMC1 TMCC2 TMEM140 TMEM167A TMEM190 TMEM198 TMEM232 TMEM240 TMEM39A TMEM59 TMEM69 TMPO TNFRSF1A TNFSF13B TNFSF8 TNIP3 TNK2 TONSL TOP2A TOX TP53I13 TP73 TPX2 TRA2B TRAF3IP2 TRAPPC12 TRAPPC13 TRAPPC6A TRIM23 TRIM50 TRIM64C TRIO TRIP12 TRPS1 TRPT1 TRRAP TSC2 TSHB TSLIG2 TSPAN19 TSPAN31 TSPAN32 TTC1 TTC5 TTN TXNIP TXNL4B TYK2 TYW2 UBA5 UBA7 UBE2N UBE2V1 UBXN11 UBXN8 UFM1 UNC13D UNK UNKL UQCRB UQCRC2 USO1 USP15 UTP15 UTP20 UVRAG VAMP4 VAMP8 VENTX VIRMA VKORC1 VPS13B VPS50 VPS52 VWA5A VWA7 WASHC4 WDCP WDFY3 WDFY4 WDR27 WDR5B WDR6 WDR7 WDR75 WDR90 WFDC1 WRAP53 WRN XIRP2 XRCC4 XYLT1 YBEY YIPF5 ZBP1 ZBTB20 ZBTB22 ZBTB25 ZBTB37 ZC3H12D ZC3H13 ZC3HC1 ZCCHC7 ZEB1 ZEB2 ZFC3H1 ZFHX4 ZFPM2 ZFTRAF1 ZFYVE26 ZGRF1 ZKSCAN3 ZMYND8 ZNF135 ZNF154 ZNF155 ZNF224 ZNF225 ZNF226 ZNF236 ZNF254 ZNF350 ZNF362 ZNF395 ZNF398 ZNF407 ZNF532 ZNF577 ZNF649 ZNF689 ZNF790 ZNF99 ZNHIT1 ZRANB2 ZSCAN16 ZSCAN31 ZSWIM1 ZSWIM3 ZW10
